Paper: PMC10822842
Source: Rummagene, which extracts columns of genes from supplementary tables. Genes are given as human symbols even where the study used another organism, and not in the table's order.

Column: 41467_2024_44804_MOESM4_ESM.xlsx-DataS6-Unnamed_3
Genes (19): C4A C4B CBS CCL3L1 CFC1B CRYAA DGCR6 HLA-DRB1 LCE3B NAIP OPN1MW OR2T5 OR4F5 PRODH SMN1 SMN2 SSX2 TAS2R45 U2AF1

Column: 41467_2024_44804_MOESM4_ESM.xlsx-DataS6-Unnamed_10
Genes (11): CBS CFC1 CFC1B CRYAA DGCR6 GTF2IRD2 OR4F5 SLC22A12 SMN1 SMN2 U2AF1

Column: 41467_2024_44804_MOESM4_ESM.xlsx-DataS6-Unnamed_16
Genes (9): CBS CFC1 CFC1B CRYAA DGCR6 GTF2IRD2 SMN1 SMN2 U2AF1

Column: 41467_2024_44804_MOESM4_ESM.xlsx-DataS7-Unnamed_7
Genes (35): APOC4 CBS CRYAA EIF2B5 EXTL2 FCGR2B FKBP8 FLAD1 GP1BA GTF2IRD2 HBM HES7 HMX1 HYAL1 KCNE1 KLF14 KMT2C LBR MAFA MDK MST1R MUC1 MYOT NOD1 NPPA ORC6 PIGV RHCE SBK3 SIGLEC16 SMN1 SOHLH1 SSTR5 TCF3 TERT

Column: 41467_2024_44804_MOESM4_ESM.xlsx-DataS7-Unnamed_14
Genes (36): APOC4 CBS CRYAA EIF2B5 EXTL2 FCGR2B FKBP8 FLAD1 GP1BA GTF2IRD2 HBM HES7 HMX1 HYAL1 KCNE1 KLF14 KMT2C LBR MAFA MDK MST1R MUC1 MYOT NOD1 NPPA ORC6 PIGV RHCE SBK3 SIGLEC16 SMN1 SOHLH1 SPARC SSTR5 TCF3 TERT
